Paper: PMC12579208
Source: Rummagene, which extracts columns of genes from supplementary tables. Genes are given as human symbols even where the study used another organism, and not in the table's order.

Column: 41598_2025_21962_MOESM2_ESM.xlsx-F900-Unnamed_1
Genes (7): C6 C3 C2 C12orf57 C5 C7 C4A
